Paper: PMC2905725
Gene lists read by software from the paper's tables and supplementary files (Rummagene). Names were converted to human gene symbols, whatever the organism studied; row order is not kept.

Column: v1.xml-Table_1-Gene_name
Genes (24): AKT1, APC, BTBD9, CCND1, CTNNB1, DDX20, E2F1, EGF, EGFR, EIF5A2, FGF6, FSTL5, GLO1, MET, MTDH, MYC, NRSN2, PDGFRB, PTEN, TGFA, TP53, VEGFA, XPO4, YAP1
